Source: Rummagene, which extracts columns of genes from supplementary tables. Genes are given as human symbols even where the study used another organism, and not in the table's order.

Genes (11): ACOT9, ATRX, CFAP47, HDX, IL13RA2, NLGN3, PABIR3, TREX2, UBA1, WNK3, ZRSR2
Column: epigenomes-08-00043.nxml-Table_1-UCSC_Ref_Gene_Name

Paper: PMC11586961
